Paper: PMC10952098
Gene lists read by software from the paper's tables and supplementary files (Rummagene). Names were converted to human gene symbols, whatever the organism studied; row order is not kept.

Column: DataSheet_1.docx-0-CCL18_signaling_pathway_genes
Genes (33): ACTA2 AKT1 ANXA2 ARF6 ARNT ASAP1 ASAP3 BMI1 CASP8 CCL18 CCL2 FGF2 FN1 FOS FZD4 GPER1 GSK3B IKBKB IKBKG IL10 IL15 IL6 MTOR NFKBIA NRAS PIK3R1 PIK3R3 PITPNM3 PLCG1 POU5F1 PRKCA PRKCD PRKCZ

Column: DataSheet_1.docx-0-CCL18_signaling_pathway_genes_1
Genes (33): CCL3 CCR1 CCR2 CCR3 CCR4 CCR5 CCR6 CCR8 CDC25C CDH1 CDH2 ITGA5 ITGAL ITGB1 ITGB2 ITPKB JAK2 KAT2B KIF5B KITLG LDHA LDHB PTEN PTK2 PTK2B RAC1 RELA SMAD2 SMAD3 SNAI1 SNAI2 SP1 SRC

Column: DataSheet_1.docx-0-CCL18_signaling_pathway_genes_2
Genes (33): CDH5 CFL1 CHUK COL1A1 COL1A2 CREB1 CXCL8 CXCR4 ELMO1 EP300 EZR LIMK1 LIN28A LIN28B MAD1L1 MAPK1 MAPK3 MAPK8 MAPK9 MMP2 MMP3 MTDH STAT3 TGFB1 TIMP1 TIMP2 TWIST1 VCAM1 VEGFA VEGFC VIM ZEB1 ZEB2
